Paper: PMC4303209
Gene lists read by software from the paper's tables and supplementary files (Rummagene). Names were converted to human gene symbols, whatever the organism studied; row order is not kept.

Column: 13058_2014_482_MOESM6_ESM.xlsx-Apoptosis-Unnamed_1
Caption: Having noted a potent anti-proliferative effect following ETP-45**6**  Additional file 6: Table S3.: Ranking analysis of key apoptosis genes. This table shows 1,452 apoptosis-related genes used for our clustering analysis. The table includes gene symbols, their corresponding Entrez gene identities, each averaged log2 fold change and their adjusted P values following the analysis of our gene array studies ((ETP-45658 vs DMSO) and (PI-103 vs DMSO); across four replicates) using LIMMA. (XLSX 137 KB)
Genes (1440): AARS1, AATF, ABL1, ABR, ACAA2, ACIN1, ACSL5, ACTN1, ACTN2, ACTN3, ACTN4, ACVR1, ACVR1B, ACVR1C, ADA, ADAM17, ADAM8, ADAMTS20, ADAMTSL4, ADAR, ADCYAP1, ADD1, ADIPOQ, ADM, ADNP, ADORA1, ADORA2A, ADRA1A, ADRB1, AGT, AGTR2, AHI1, AHR, AIM2, AIPL1, AKAP13, AKR1C3, AKT1, AKT1S1, AKT2, ALB, ALDH1A2, ALDH1A3, ALDOC, ALK, ALKBH1, ALOX12, ALOX15B, ALX3, ALX4, AMIGO2, ANGPT1, ANGPT4, ANGPTL4, ANKRD1, ANKRD13C, ANXA1, ANXA4, ANXA5, APAF1, APBB1, APBB2, APC, APH1A, APH1B, API5, APIP, APLP1, APOE, APOH, APP, AQP1, AQP2, AR, ARAF, ARF6, ARHGAP10, ARHGAP4, ARHGDIA, ARHGEF11, ARHGEF12, ARHGEF16, ARHGEF17, ARHGEF18, ARHGEF2, ARHGEF3, ARHGEF4, ARHGEF6, ARHGEF7, ARHGEF9, ARNT2, ARRB2, ASAH2, ASCL1, ASNS, ATAD3A, ATF2, ATF4, ATF5, ATG3, ATG4D, ATG5, ATG7, ATM, ATN1, ATOH1, ATP2A1, ATP5IF1, AURKB, AVEN, AVP, AXIN1, AXL, AZU1, B4GALT1, BABAM2, BAD, BAG1, BAG3, BAG4, BAK1, BARD1, BARHL1, BAX, BBC3, BCAP29, BCAP31, BCAR1, BCL10, BCL11B, BCL2, BCL2A1, BCL2L1, BCL2L10, BCL2L11, BCL2L12, BCL2L13, BCL2L14, BCL2L2, BCL3, BCL6, BCL7C, BCLAF1, BDKRB2, BDNF, BECN1, BEX2, BEX3, BFAR, BID, BIK, BIRC2, BIRC3, BIRC5, BIRC6, BIRC7, BLCAP, BLM, BLOC1S2, BMF, BMP2, BMP4, BMP5, BMP7, BMPR1B, BMX, BNIP1, BNIP2, BNIP3, BNIP3L, BNIPL, BOK, BRAF, BRCA1, BRCA2, BRMS1, BRSK2, BTC, BTG1, BTG2, BTK, BUB1, BUB1B, C1D, C1QBP, C3orf38, C5AR1, C6orf120, CACNA1A, CALR, CAMK1D, CAMK2B, CAPN10, CAPN3, CARD10, CARD11, CARD14, CARD6, CARD8, CARD9, CASP1, CASP10, CASP12, CASP14, CASP2, CASP3, CASP4, CASP5, CASP6, CASP7, CASP8, CASP8AP2, CASP9, CASR, CAST, CAT, CAV1, CBL, CBS, CBX4, CCAR1, CCK, CCL19, CCL2, CCL21, CCL3, CCL5, CCN1, CCN2, CCNG1, CCR7, CD14, CD2, CD24, CD248, CD28, CD38, CD3E, CD3G, CD40, CD40LG, CD44, CD5, CD59, CD5L, CD74, CDC34, CDC42, CDCA7, CDH1, CDK4, CDK5, CDK5R1, CDKN1A, CDKN1B, CDKN2A, CDKN2D, CEBPB, CECR2, CFDP1, CFL1, CFLAR, CHAC1, CHD8, CHEK2, CHIA, CHL1, CHST11, CIAPIN1, CIB1, CIDEA, CIDEB, CIDEC, CITED1, CITED2, CKAP2, CLC, CLCF1, CLEC5A, CLN3, CLN8, CLSPN, CLU, CNR1, CNTFR, COL18A1, COL2A1, COL4A3, COMP, CPEB4, CRADD, CRH, CRIP1, CRIPTO, CRLF1, CRYAA, CRYAB, CSE1L, CSF2, CSNK2A1, CSNK2A2, CST3, CSTB, CTH, CTLA4, CTNNA1, CTNNB1, CTNNBL1, CTSB, CTSC, CTSH, CTSL, CUL1, CUL2, CUL3, CUL4A, CUL5, CX3CL1, CX3CR1, CXCL12, CXCR3, CXCR4, CYCS, CYFIP2, CYLD, DAB2, DAB2IP, DAD1, DAP, DAP3, DAPK1, DAPK2, DAPK3, DAXX, DBH, DBNL, DCC, DCUN1D3, DDAH2, DDIT3, DDIT4, DDX20, DDX3X, DDX41, DDX47, DDX5, DEDD, DEDD2, DELE1, DFFA, DFFB, DHCR24, DHODH, DHRS2, DIABLO, DIDO1, DLC1, DLG5, DLX1, DMPK, DNAJA3, DNAJB6, DNAJC10, DNASE1, DNASE1L3, DNASE2, DNM1L, DNM2, DOCK1, DPEP1, DPF1, DPF2, DSG1, DSG2, DSG3, DSP, DUSP1, DUSP2, DUSP22, DUSP6, DYNLL1, DYNLL2, DYRK2, E2F1, E2F2, EAF2, ECT2, EDAR, EDN1, EDNRA, EDNRB, EEF1A2, EEF1E1, EFNA5, EGFR, EGLN2, EGLN3, EGR1, EGR2, EGR3, EGR4, EI24, EIF2AK3, EIF5A, ELAPOR1, ELL3, ELMO1, ELMO2, ELMO3, ENDOG, EP300, EPB41L3, EPHA2, EPHA7, EPO, ERBB3, ERBB4, ERCC2, ERCC3, ERCC5, ERCC6, ERN1, ERN2, ERO1A, ESPL1, ESR1, ESR2, ETS1, EYA1, EYA2, F2R, F3, FABP1, FADD, FAF1, FAIM, FAIM2, FAM32A, FAM3B, FAS, FASLG, FASTK, FCER1G, FCMR, FEM1B, FGD1, FGD2, FGD3, FGD4, FGF10, FGF4, FGF8, FGFR1, FGFR2, FGFR3, FHIT, FHL2, FIGNL1, FIS1, FKBP8, FLCN, FLT3, FLT4, FMN2, FNDC1, FNTA, FOSL1, FOXB1, FOXC1, FOXC2, FOXL2, FRZB, FXN, FXR1, FYN, FZD5, G0S2, G6PD, GABARAP, GABRA5, GABRB2, GABRB3, GADD45A, GADD45B, GADD45G, GAL, GAPDH, GAS1, GAS2, GAS6, GATA1, GATA3, GATA6, GCG, GCLC, GCLM, GCM2, GDF5, GDF6, GDNF, GFRAL, GHITM, GHRL, GIMAP5, GJA1, GJB6, GLI3, GLO1, GLRX2, GLS2, GML, GNB1, GNGT1, GNRH1, GPAM, GPI, GPLD1, GPR65, GPX1, GREM1, GRID2, GRIK2, GRIK5, GRIN1, GRIN2A, GRK1, GRK5, GRM4, GSDME, GSK3A, GSK3B, GSN, GSTP1, GULP1, GZMA, GZMB, GZMH, GZMM, H1-0, HAND2, HCK, HCLS1, HDAC1, HDAC2, HDAC3, HELLS, HERPUD1, HEY2, HGF, HIC1, HIF1A, HIGD1A, HIGD2A, HINT1, HINT2, HIP1, HIPK1, HIPK2, HIPK3, HK2, HMGA2, HMGB1, HMGB2, HMGCR, HMOX1, HOXA13, HOXA5, HPN, HRAS, HRG, HRK, HSP90AA1, HSP90AB1, HSP90B1, HSPA1A, HSPA5, HSPB1, HSPD1, HSPE1, HTATIP2, HTR2B, HTRA2, HYAL2, IAPP, ID1, ID3, IER3, IER3IP1, IFI16, IFI27, IFI6, IFIH1, IFIT2, IFIT3, IFNA2, IFNB1, IFNG, IFT57, IGBP1, IGF1, IGF1R, IGF2R, IGFBP3, IKBKB, IKBKE, IKBKG, IL10, IL12A, IL12B, IL17A, IL19, IL1A, IL1B, IL1RN, IL2, IL20RA, IL24, IL2RA, IL2RB, IL31RA, IL4, IL6, IL6R, IL6ST, IL7, ILK, ING2, ING3, ING4, ING5, INHBA, INHBB, INPP5D, INS, INSL3, INSL6, IRAK1, IRF1, IRF3, IRF5, IRF7, IRS2, ISL1, ITCH, ITGA1, ITGA5, ITGA6, ITGAV, ITGB1, ITGB2, ITGB3BP, ITM2B, ITM2C, ITPR1, ITSN1, IVNS1ABP, JAG2, JAK2, JAK3, JMY, JTB, JUN, KALRN, KCNIP3, KCNMA1, KDR, KIF1B, KITLG, KLF11, KLF4, KLHL20, KNG1, KPNA1, KPNB1, KRIT1, KRT18, KRT20, KRT8, LALBA, LCK, LCMT1, LCN2, LEF1, LEP, LGALS1, LGALS12, LGALS13, LGALS14, LGALS7, LGMN, LHX3, LHX4, LIG4, LILRB1, LITAF, LMNA, LMNB1, LMTK1, LRP1, LRP6, LTA, LTBR, LTF, LTK, LY86, LYN, MAD2L1, MADD, MAEA, MAEL, MAGED1, MAGEH1, MAGI3, MAL, MALT1, MAP1S, MAP2K4, MAP2K5, MAP2K6, MAP2K7, MAP3K10, MAP3K11, MAP3K5, MAP3K7, MAP3K9, MAPK1, MAPK14, MAPK3, MAPK7, MAPK8, MAPK8IP1, MAPK9, MAPT, MAX, MBD4, MCF2, MCF2L, MCL1, MDK, MDM2, MDM4, MECP2, MEF2A, MEF2C, MEF2D, MEIS3, MELK, MEN1, MGMT, MICAL1, MIF, MKNK1, MKNK2, MLH1, MLLT11, MMP9, MNAT1, MNDA, MNT, MOAP1, MPO, MPV17L, MRPL41, MRPS30, MRTFA, MSH2, MSH6, MSX1, MSX2, MT3, MTCH1, MTDH, MUC1, MUC2, MUC5AC, MUSK, MX1, MYBBP1A, MYC, MYD88, MYO18A, NACA, NANOS3, NBN, NCF1, NCF2, NCKAP1, NCKAP1L, NCOA1, NCSTN, NDUFA13, NDUFS1, NDUFS3, NEK6, NES, NET1, NEURL1, NEUROD1, NF1, NFATC4, NFE2L2, NFKB1, NFKBIA, NGB, NGEF, NGFR, NHERF1, NISCH, NKX2-5, NKX3-1, NLE1, NME1, NME2, NME3, NME5, NME6, NMT1, NOC2L, NODAL, NOG, NOL3, NOS1AP, NOS3, NOTCH1, NOTCH2, NOX4, NOX5, NPM1, NPTX1, NPY5R, NQO1, NR2E1, NR3C1, NR4A1, NR4A2, NR4A3, NRAS, NRBP2, NRG1, NRP1, NSMAF, NTF3, NTN1, NTRK1, NTRK2, NUDT2, NUP62, NUPR1, OBSCN, OCLN, OGT, OPA1, OSM, OSR1, OXR1, P2RX1, P2RX4, P2RX7, P4HB, PACS2, PAFAH2, PAK1, PAK2, PAK4, PAK5, PAK6, PARK7, PARL, PARP2, PAWR, PAX2, PAX3, PAX4, PAX7, PAX8, PCBP4, PCGF2, PCID2, PCNT, PCSK9, PDCD1, PDCD10, PDCD2, PDCD4, PDCD5, PDCD6, PDCD6IP, PDCD7, PDCL3, PDE1A, PDE1B, PDE3A, PDGFRB, PDIA3, PDK1, PDK2, PDK4, PDPK1, PEA15, PEG10, PEG3, PERP, PF4, PHB1, PHIP, PHLDA1, PHLDA2, PHLDA3, PIAS4, PIGT, PIK3CA, PIK3CG, PIK3R1, PIM1, PIM2, PIM3, PINK1, PKN2, PKP1, PLA2G6, PLAC8, PLAGL1, PLAGL2, PLEKHF1, PLEKHG2, PLEKHG5, PLK1, PLK2, PLK3, PLSCR1, PLSCR3, PMAIP1, PML, PNMA1, PNMA2, PNMA3, PNMA5, POLB, POLR2G, POR, POU3F3, POU3F4, POU4F1, POU4F3, PPARD, PPARG, PPARGC1A, PPID, PPIF, PPM1F, PPP1CA, PPP1R13B, PPP1R13L, PPP1R15A, PPP2CA, PPP2CB, PPP2R1A, PPP2R1B, PPP2R2B, PPP2R5C, PPP3CC, PPP3R1, PPT1, PRAME, PRAMEF1, PRAMEF10, PRAMEF2, PRAMEF8, PRDX2, PRDX3, PRDX5, PRF1, PRKAA1, PRKAA2, PRKCA, PRKCD, PRKCE, PRKCG, PRKCH, PRKCI, PRKCQ, PRKCZ, PRKD1, PRKDC, PRKN, PRKRA, PRLR, PRMT2, PRNP, PROC, PRODH, PROK2, PROKR1, PROP1, PSEN1, PSEN2, PSENEN, PSMA1, PSMA2, PSMA3, PSMA4, PSMA5, PSMA6, PSMA7, PSMA8, PSMB1, PSMB10, PSMB2, PSMB3, PSMB4, PSMB5, PSMB6, PSMB7, PSMB8, PSMB9, PSMC1, PSMC2, PSMC3, PSMC4, PSMC5, PSMC6, PSMD1, PSMD10, PSMD11, PSMD12, PSMD13, PSMD14, PSMD2, PSMD3, PSMD4, PSMD5, PSMD6, PSMD7, PSMD8, PSMD9, PSME1, PSME2, PSME3, PSME4, PSMF1, PTCRA, PTEN, PTGFR, PTGIS, PTGS2, PTH, PTK2, PTK2B, PTPA, PTPN6, PTPRC, PTPRH, PTRH2, PYCARD, QRICH1, RABEP1, RAC1, RACK1, RAD21, RAD9A, RAF1, RAG1, RALB, RAMP2, RAPGEF2, RAPSN, RARA, RARB, RARG, RASA1, RASGRF2, RASSF5, RASSF6, RASSF7, RB1, RB1CC1, RBCK1, RBM10, RBM25, RBM5, RELA, REST, RET, RFFL, RFK, RHBDD1, RHOB, RHOT1, RHOT2, RIPK1, RIPK2, RIPK3, RNF130, RNF152, RNF34, RNF41, RNF7, RNPS1, ROBO1, ROBO2, ROCK1, ROCK2, RPS27A, RPS27L, RPS3, RPS3A, RPS6, RPS6KA1, RPS6KA2, RPS6KA3, RPS6KB1, RRAGA, RRAGC, RRM2B, RRN3, RTKN, RTN3, RTN4, RUNX3, RXFP2, RYBP, RYR2, S100A14, S100A8, S100A9, S100B, SAP18, SAP30BP, SART1, SATB1, SAV1, SCG2, SCIN, SCRIB, SCRT2, SCT, SEMA3A, SEMA4D, SEMA5A, SEMA6A, SENP1, SERBP1, SERINC3, SERPINB10, SERPINB2, SERPINB9, SERPINE1, SET, SFN, SFRP1, SFRP2, SFRP4, SFRP5, SGMS1, SGPL1, SGPP1, SH3GLB1, SH3KBP1, SH3RF1, SHARPIN, SHB, SHF, SHH, SHQ1, SIAH1, SIAH2, SIGLEC1, SIN3A, SIRT1, SIX1, SIX4, SKI, SKIL, SLC11A2, SLC25A27, SLC25A4, SLC25A5, SLC25A6, SLC40A1, SLC5A11, SLC5A8, SLC9A1, SLIT2, SLIT3, SLK, SLTM, SMAD1, SMAD3, SMAD6, SMNDC1, SMO, SMPD1, SMPD2, SNAI1, SNAI2, SNCA, SNCB, SNW1, SOCS2, SOCS3, SOD1, SOD2, SON, SORT1, SOS1, SOX10, SOX2, SOX4, SOX7, SOX8, SOX9, SP100, SPDEF, SPHK1, SPHK2, SPI1, SPN, SPRY2, SPTAN1, SQSTM1, SRA1, SRC, SRPK2, SRPX, SST, SSTR3, STAMBP, STAR, STAT1, STAT5A, STAT5B, STEAP3, STIL, STK11, STK17A, STK17B, STK24, STK25, STK3, STK4, STXBP1, SUDS3, SULF1, SUPV3L1, SYCP2, SYNGAP1, SYVN1, TAF9, TAF9B, TAOK1, TAOK2, TATDN1, TAX1BP1, TBX1, TBX3, TBX5, TCF7L2, TCHP, TCIM, TEK, TERF1, TERT, TEX11, TFAP2A, TFAP2B, TFAP2D, TFAP4, TFPT, TGFA, TGFB1, TGFB2, TGFB3, TGFBR1, TGFBR2, TGM2, THBS1, THEM4, THOC1, THOC6, THRA, TIA1, TIAL1, TIAM1, TIAM2, TICAM1, TIMM50, TIMP1, TJP1, TJP2, TLE1, TLE5, TLR2, TLR3, TM2D1, TMBIM4, TMEM102, TMEM109, TMEM161A, TMF1, TNF, TNFAIP1, TNFAIP3, TNFAIP8, TNFRSF10A, TNFRSF10B, TNFRSF10C, TNFRSF10D, TNFRSF11B, TNFRSF12A, TNFRSF18, TNFRSF19, TNFRSF1A, TNFRSF1B, TNFRSF21, TNFRSF25, TNFRSF4, TNFRSF6B, TNFRSF8, TNFRSF9, TNFSF10, TNFSF12, TNFSF14, TNFSF15, TNFSF18, TNFSF8, TNFSF9, TNIP2, TNS4, TOP2A, TOPORS, TP53, TP53BP2, TP53INP1, TP73, TPD52L1, TPT1, TPX2, TRADD, TRAF1, TRAF2, TRAF3, TRAF3IP2, TRAF4, TRAF5, TRAF6, TRAF7, TRAIP, TRIAP1, TRIB3, TRIM2, TRIM24, TRIM32, TRIM35, TRIM39, TRIO, TRPS1, TSC22D1, TSC22D3, TSPO, TWIST1, TWIST2, TXNDC5, TXNIP, TYRO3, UACA, UBA52, UBB, UBC, UBD, UBE2B, UBE2D3, UBE2M, UBE2V2, UBE2Z, UBE4B, UBQLN1, UCN, UCP2, UNC13B, UNC5A, UNC5B, UNC5C, UNC5D, UNG, USP28, USP47, UTP11, VAV1, VAV2, VAV3, VCP, VDAC1, VDAC2, VDR, VEGFB, VHL, VIM, VIP, VNN1, WFS1, WNK3, WNT10B, WNT11, WNT3A, WNT4, WNT5A, WNT7A, WNT7B, WNT9A, WRN, WT1, WWOX, XDH, XKR8, XPA, XRCC2, XRCC4, YAP1, YARS1, YWHAB, YWHAE, YWHAG, YWHAH, YWHAQ, YWHAZ, ZBTB16, ZC3H12A, ZC3H8, ZC3HC1, ZDHHC16, ZFAND6, ZMAT3, ZMYND11, ZNF16, ZNF205, ZNF268, ZNF346, ZNF443, ZNF622, ZSWIM2

Column: 13058_2014_482_MOESM2_ESM.xlsx-cellcycle-Supplementary_Table_2
Caption: The kinase activity of PI3Kα, PI3Kβ, PI3Kδ and PI3Kγ, mutant PI3Kα (H1047R and E54**2**)  Additional file 2: Table S2.: Ranking analysis of all cell cycle genes. This table indicates 1,256 cell cycle-related genes following our clustering analysis. This table includes gene symbols and their corresponding Entrez gene identities in addition to their averaged log2 fold change and adjusted P values after analysing gene array data ((ETP-45658 vs DMSO) and (PI-103 vs DMSO); across all four replicates) using LIMMA. (XLSX 123 KB)
Genes (1247): AAAS, AATF, ABCB1, ABL1, ACTR1A, ACTR2, ACTR3, ACTR8, ACVR1, ACVR1B, ADAM17, ADARB1, ADCYAP1, AHCTF1, AHR, AIF1, AK1, AKAP8, AKAP9, AKT1, AKT2, ALKBH4, ALMS1, ALOX15B, ANAPC1, ANAPC10, ANAPC11, ANAPC13, ANAPC2, ANAPC4, ANAPC5, ANAPC7, ANK3, ANLN, ANXA1, ANXA11, APBB1, APBB2, APC, APEX1, APEX2, APP, ARF6, ARHGEF10, ARHGEF11, ARHGEF2, ARL2, ARL3, ARL8A, ARL8B, ASCL1, ASNS, ASPM, ASZ1, ATF2, ATM, ATR, AURKA, AURKAIP1, AURKB, AURKC, AVPI1, AXIN2, BABAM2, BACH1, BAD, BAK1, BANF1, BANP, BAP1, BARD1, BAX, BBS4, BCAT1, BCCIP, BCL2, BCL2L1, BCL2L11, BCR, BECN1, BEX2, BID, BIN3, BIRC2, BIRC5, BIRC6, BLCAP, BLM, BLZF1, BMP2, BMP4, BMP7, BOLL, BOP1, BRCA1, BRCA2, BRCC3, BRD4, BRD7, BRDT, BRIP1, BRSK1, BRSK2, BTC, BTG3, BTG4, BTRC, BUB1, BUB1B, BUB3, C10orf90, C6orf89, CAB39, CAB39L, CABLES1, CABLES2, CALM1, CALR, CAMK1, CAMK2A, CAMK2B, CAMK2D, CAMK2G, CAPN3, CASP2, CASP3, CASP8AP2, CAV2, CCAR1, CCDC87, CCN2, CCNA1, CCNA2, CCNB1, CCNB1IP1, CCNB2, CCNB3, CCNC, CCND1, CCND2, CCND3, CCNDBP1, CCNE1, CCNE2, CCNF, CCNG1, CCNG2, CCNH, CCNK, CCNL1, CCNL2, CCNP, CCNQ, CCNT1, CCNT2, CCPG1, CD28, CD2AP, CDC14A, CDC14B, CDC16, CDC20, CDC23, CDC25A, CDC25B, CDC25C, CDC26, CDC27, CDC34, CDC37, CDC42, CDC5L, CDC6, CDC7, CDC73, CDCA2, CDCA3, CDCA5, CDCA8, CDH13, CDK10, CDK2, CDK2AP1, CDK3, CDK4, CDK5, CDK5R1, CDK5R2, CDK5RAP1, CDK5RAP2, CDK5RAP3, CDK6, CDK7, CDK9, CDKL1, CDKN1A, CDKN1B, CDKN1C, CDKN2A, CDKN2B, CDKN2C, CDKN2D, CDKN3, CDT1, CECR2, CENPA, CENPE, CENPF, CENPH, CENPI, CENPK, CENPL, CENPM, CENPN, CENPO, CENPP, CENPQ, CENPT, CEP135, CEP152, CEP164, CEP192, CEP250, CEP290, CEP43, CEP55, CEP57, CEP63, CEP70, CEP72, CEP76, CEP78, CETN1, CETN2, CETN3, CGREF1, CGRRF1, CHAF1A, CHAF1B, CHD3, CHEK1, CHEK2, CHFR, CHMP1B, CHORDC1, CHTF18, CIB1, CINP, CIT, CITED2, CKAP2, CKAP5, CKS1B, CKS2, CLASP1, CLASP2, CLOCK, CLSPN, CLTC, CLTCL1, CNTROB, COP1, COPS5, CPAP, CRADD, CREB3, CREBL2, CRLF3, CROCC, CSNK1A1, CSNK1D, CSNK1E, CSNK2A1, CSNK2A2, CSNK2B, CSPP1, CTBP1, CTCF, CTCFL, CTDP1, CTNNB1, CUL1, CUL2, CUL3, CUL4A, CUL4B, CUL5, CUZD1, CXCL8, CYLD, CYP1A1, CYP26B1, CYP27B1, DAB2IP, DACT1, DAPK3, DAXX, DBF4, DBF4B, DCLRE1A, DCLRE1B, DCTN1, DCTN2, DCTN3, DDB1, DDIT3, DDX11, DDX3X, DDX4, DGKZ, DHCR24, DHFR, DIAPH2, DICER1, DIRAS3, DIXDC1, DLG1, DMC1, DMRT1, DMRTC2, DMTF1, DNM2, DPEP3, DRD3, DST, DTL, DTYMK, DUSP1, DUSP3, DYNC1H1, DYNC1I2, DYNC1LI1, DYNLL1, DYNLT1, DYNLT3, DYRK1A, E2F1, E2F2, E2F3, E2F4, E2F5, E2F6, E2F7, E2F8, E4F1, ECD, ECT2, EDN1, EDN3, EGF, EGFL6, EGFR, EHMT2, EIF4E, EIF4EBP1, EIF4G2, EIF4G3, EMD, EML4, ENSA, EP300, EPS8, ERBIN, ERCC2, ERCC3, ERCC4, EREG, ERF, ERH, ERN1, ERN2, ESCO1, ESCO2, ESPL1, ESX1, ETS1, EVI5, EXO1, EYA1, EZH2, FAM111A, FAM32A, FANCA, FANCD2, FANCG, FANCM, FASTKD4, FBXL15, FBXL7, FBXO31, FBXO5, FBXO6, FBXW11, FBXW5, FBXW7, FEM1B, FEN1, FER, FGF10, FGF2, FGF8, FGFR1, FGFR2, FGFR3, FHL1, FIGN, FIGNL1, FLCN, FLNA, FMN2, FNTB, FOSL1, FOXA1, FOXC1, FOXM1, FSD1, FYRD1, FZR1, GADD45A, GADD45B, GADD45G, GADD45GIP1, GAK, GAS1, GAS2, GAS2L1, GAS2L2, GAS2L3, GAS6, GAS7, GATA3, GATA6, GEM, GFI1, GINS1, GINS2, GINS4, GML, GMNN, GNAI1, GNAI2, GNAI3, GOLGA2, GORASP1, GORASP2, GPR132, GPR3, GPS1, GPS2, GPSM2, GSK3B, GSPT1, GSPT2, GTF2H1, GTPBP4, GTPBP8, GTSE1, H1-8, H2AX, HACE1, HASPIN, HBP1, HCFC1, HDAC1, HDAC2, HDAC3, HDAC8, HELLS, HERC5, HES1, HEXIM1, HEXIM2, HGF, HHEX, HIPK2, HMG20B, HMGA2, HORMAD1, HORMAD2, HOXA13, HPGD, HRAS, HSF1, HSP90AA1, HSPA2, HSPA8, HTRA2, HUS1, HUS1B, ID2, ID3, ID4, IER3, IFNG, IFNW1, IGF1, IGF1R, IGF2, IL12A, IL12B, IL1A, IL1B, ILF3, ILK, ILKAP, INCENP, ING1, ING2, ING4, INHA, INHBA, INS, INSM1, INSR, INTS3, INTS7, IQGAP3, IRF1, IRF6, ITGB1, ITGB3BP, JAG2, JMY, JTB, JUN, JUNB, KATNA1, KATNB1, KCNA5, KCNH5, KCTD11, KHDRBS1, KIF11, KIF13A, KIF15, KIF18A, KIF20A, KIF22, KIF23, KIF25, KIF2B, KIF2C, KIF3B, KIFC1, KLF11, KLHDC3, KLHL13, KLHL21, KLHL22, KLHL9, KLK10, KMT5A, KNL1, KNTC1, KPNA2, KRT18, LATS1, LATS2, LCMT1, LEF1, LEMD3, LFNG, LIF, LIG1, LIG3, LIG4, LILRB1, LIN9, LLGL2, LMLN, LMNA, LRP5, LRP6, LRRCC1, LSM10, LSM11, LZTS1, LZTS2, MACF1, MAD1L1, MAD2L1, MAD2L1BP, MAD2L2, MADD, MAEA, MAEL, MAGI2, MAP2K1, MAP2K6, MAP3K11, MAP3K8, MAP4, MAP9, MAPK1, MAPK12, MAPK13, MAPK14, MAPK3, MAPK4, MAPK6, MAPK7, MAPKAPK2, MAPRE1, MAPRE2, MAPRE3, MARF1, MASTL, MBD4, MCM10, MCM2, MCM3, MCM4, MCM5, MCM6, MCM7, MCM8, MCTS1, MDC1, MDM2, MDM4, MED25, MELK, MEN1, MFN2, MIF, MIS12, MITD1, MKI67, MLF1, MLH1, MLH3, MLXIPL, MNAT1, MND1, MNS1, MNT, MOS, MPHOSPH6, MPHOSPH9, MRE11, MRPL41, MSH2, MSH3, MSH4, MSH6, MSX1, MSX2, MTA3, MTBP, MUC1, MX2, MYB, MYBBP1A, MYBL2, MYC, MYH10, MYH9, MYOCD, MYOG, NANOG, NANOS3, NASP, NBN, NCOR1, NDE1, NDEL1, NDRG1, NEDD1, NEDD9, NEK1, NEK11, NEK2, NEK3, NEK4, NEK6, NEK7, NEK9, NES, NEUROD1, NEUROG1, NFATC1, NGFR, NIPBL, NKX3-1, NME6, NOLC1, NOTCH2, NOX5, NPAT, NPM1, NPM2, NR2C2, NR2E1, NR2F2, NR4A3, NSMCE2, NSUN2, NUBP1, NUDC, NUDT16, NUMA1, NUP107, NUP133, NUP153, NUP155, NUP160, NUP188, NUP205, NUP210, NUP214, NUP35, NUP37, NUP42, NUP43, NUP50, NUP54, NUP58, NUP62, NUP85, NUP88, NUP93, NUP98, NUPR1, NUSAP1, ODF2, OFD1, OIP5, OPTN, OSM, OVOL1, OVOL2, PA2G4, PAFAH1B1, PAK1, PAK2, PAK3, PAK4, PAK5, PAK6, PARD3, PARD6A, PARD6B, PARD6G, PARP3, PBK, PBX1, PCBP4, PCID2, PCLAF, PCM1, PCNA, PCNP, PCNT, PDCD2L, PDCD4, PDCD6IP, PDE3A, PDGFB, PDGFRB, PDPN, PDXP, PELO, PES1, PFDN1, PGGT1B, PHACTR4, PHF13, PHF8, PHGDH, PHIP, PHOX2B, PIK3C3, PIM1, PIM2, PIM3, PIMREG, PIN1, PINX1, PIWIL1, PIWIL2, PIWIL3, PIWIL4, PKD1, PKD2, PKHD1, PKIA, PKMYT1, PKN2, PKP4, PLAGL1, PLCB1, PLK1, PLK2, PLK3, PLK4, PMF1, PML, PMS1, PMS2, PNPT1, POGZ, POLA2, POLD1, POLD2, POLD3, POLD4, POLE, POLE2, POM121, PPAT, PPM1A, PPM1D, PPM1G, PPP1CA, PPP1CB, PPP1CC, PPP1R12A, PPP1R12B, PPP1R13B, PPP1R15A, PPP1R1C, PPP1R9B, PPP2CA, PPP2R1A, PPP2R2A, PPP2R2D, PPP2R3B, PPP2R5C, PPP3CA, PPP5C, PPP6C, PRC1, PRCC, PRDM4, PRDM5, PRDM9, PRIM1, PRKAA1, PRKAA2, PRKAB1, PRKAB2, PRKACA, PRKACB, PRKAG1, PRKAG2, PRKAG3, PRKAR1A, PRKAR2B, PRKCA, PRKCD, PRKCE, PRMT2, PRMT5, PRNP, PROX1, PRPF40A, PRR5, PSMA1, PSMA2, PSMA3, PSMA4, PSMA5, PSMA6, PSMA7, PSMA8, PSMB1, PSMB10, PSMB2, PSMB3, PSMB4, PSMB5, PSMB6, PSMB7, PSMB8, PSMB9, PSMC1, PSMC2, PSMC3, PSMC3IP, PSMC4, PSMC5, PSMC6, PSMD1, PSMD10, PSMD11, PSMD12, PSMD13, PSMD14, PSMD2, PSMD3, PSMD4, PSMD5, PSMD6, PSMD7, PSMD8, PSMD9, PSME1, PSME2, PSME3, PSME4, PSMF1, PSRC1, PTEN, PTGS2, PTP4A1, PTPA, PTPN11, PTPN3, PTPN6, PTPRC, PTPRK, PTTG1, PYHIN1, RAB11A, RAB11FIP3, RAB11FIP4, RAB1A, RAB35, RAB6C, RAB8A, RABGAP1, RACGAP1, RACK1, RAD1, RAD17, RAD21, RAD50, RAD51, RAD51C, RAD52, RAD54B, RAD54L, RAD9A, RAD9B, RAE1, RALA, RALB, RAN, RANBP1, RANBP2, RANGAP1, RARA, RASA1, RASSF1, RASSF2, RASSF4, RB1, RB1CC1, RBBP4, RBBP8, RBL1, RBL2, RBM38, RBM7, RCBTB1, RCC1, RCC2, RECQL5, REEP3, REEP4, RFC1, RFC2, RFC3, RFC4, RFC5, RFWD3, RGS14, RGS2, RHEB, RHOA, RHOB, RHOC, RHOU, RIF1, RINT1, RNF167, RNF2, RNF4, RNF8, ROCK2, ROPN1B, RPA1, RPA2, RPA3, RPA4, RPRM, RPS15A, RPS27, RPS27A, RPS27L, RPS6KA1, RPS6KA2, RPS6KA3, RPS6KB1, RRM1, RRM2, RRS1, RSPO1, RUNX3, RUVBL1, SAC3D1, SACK1D, SART1, SASS6, SBDS, SCRIB, SDCCAG8, SEH1L, SENP2, SENP5, SENP6, SERTAD1, SESN1, SESN2, SESN3, SETDB2, SETMAR, SFI1, SFN, SFRP1, SGO1, SGO2, SH2B1, SIAH1, SIAH2, SIN3A, SIPA1, SIRT1, SIRT2, SIRT7, SKIL, SKP2, SLBP, SLC26A8, SLC2A8, SLC39A5, SLC6A4, SLFN11, SMAD3, SMARCA4, SMARCAD1, SMARCB1, SMC1A, SMC1B, SMC2, SMC3, SMC4, SMC5, SMPD3, SNX9, SON, SOX11, SOX15, SOX2, SOX4, SOX9, SPAG5, SPAST, SPATA22, SPDYA, SPHK1, SPIN1, SPIRE1, SPIRE2, SPO11, SPTBN1, SRC, SRPK2, SSNA1, STAG1, STAG2, STAG3, STAMBP, STAT5A, STAT5B, STEAP3, STK10, STK11, STMN1, SUGT1, SUPT5H, SUV39H1, SUV39H2, SYCE1, SYCP1, SYCP2, SYCP3, TACC1, TACC2, TACC3, TAF1, TAF1L, TAF2, TAF6, TAL1, TAOK1, TAOK2, TAOK3, TBX3, TCF3, TCF7L2, TDRD1, TDRD9, TDRKH, TENT4B, TERF1, TERF2, TEX11, TEX14, TEX15, TFAP4, TFDP1, TFDP2, TFDP3, TGFA, TGFB1, TGFB2, TGFBR1, THAP1, THAP5, THBS1, THOC1, THOC5, TIMELESS, TIMP2, TIPRL, TJP3, TLK1, TLK2, TMEM67, TMPRSS11A, TNF, TNFAIP3, TNKS, TOM1L1, TOP2A, TOP2B, TOP3A, TP53, TP53BP2, TP53INP1, TP73, TPD52L1, TPR, TPX2, TRIAP1, TRIM21, TRIM32, TRIM35, TRIM36, TRIM37, TRIOBP, TRIP13, TRRAP, TSC1, TSC2, TSG101, TSPYL2, TTC19, TTC28, TTK, TTN, TTYH1, TUBB, TUBB1, TUBB3, TUBE1, TUBG1, TUBG2, TUBGCP2, TUBGCP3, TUBGCP5, TUBGCP6, TUSC2, TXNIP, TXNL4A, TXNL4B, TYMS, UBA52, UBB, UBC, UBE2B, UBE2C, UBE2D1, UBE2E1, UBE2I, UBE2S, UBR2, UHMK1, UHRF1, UHRF2, USH1C, USP16, USP19, USP2, USP22, USP28, USP3, USP33, USP37, USP39, USP44, USP47, USP8, USP9X, UTP14C, VASH1, VCPIP1, VPS4A, VPS4B, VRK1, WAC, WAPL, WASL, WBP2NL, WDR6, WEE1, WNT10B, WNT4, WNT5A, WNT9A, WTAP, XPC, XPO1, XRCC2, YEATS4, YWHAE, YWHAG, YY1AP1, ZBTB17, ZC3H12D, ZC3HC1, ZFP42, ZFYVE26, ZMYND11, ZNF16, ZNF268, ZNF318, ZNF503, ZNF519, ZNF655, ZNF703, ZNHIT1, ZNRD2, ZW10, ZWILCH, ZWINT
